Paper: PMC12063385
Source: Rummagene, which extracts columns of genes from supplementary tables. Genes are given as human symbols even where the study used another organism, and not in the table's order.

Column: 12885_2025_14186_MOESM1_ESM.xlsx-Table_S3-Table_S3_Genes_in_reportable_range
Genes (544): DNAJB1, TCL1A, BBS9, HOXD13, KDR, GLIS2, ACLY, TEC, CTLA4, CLRN3, ATIC, SSX4, PRKCA, TLX3, WWTR1, P2RY8, CDK6, EZR, STAT5B, NTRK3, TAF15, HMGA2, FAM114A2, ZBTB16, ZNF521, FKBP15, CCNB3, OFD1, CLTCL1, HIP1, SEC16A, STRN, ZNF700, BAIAP2L1, BCL3, PATZ1, FBXO38, NSD2, NSD1, NSD3, CDK4, ERG, RNF213, SLC1A2, KTN1, ESRP1, ETV1, AGTRAP, EML4, RABEP1, TCF7L2, IKZF2, ERO1A, CCND3, IGL, IGF2BP3, FOXO3, CLP1, ARFIP1, TRIM24, DDX10, NUMBL, AGK, MLLT11, VCL, STAT6, ZNF444, PRKCE, MLLT6, PHF1, MSH2, VAV1, IGK, NTRK2, POU5F1, TNFRSF17, RPL22, FUS, TLX1, HLF, ASXL1, BRCA2, JAZF1, EZHIP, CREBBP, FERMT2, SUSD1, FLI1, PSIP1, TCF12, PRKCB, CREB3L2, ABL1, EWSR1, SUZ12, CAMTA1, PTCH1, GAS7, SND1, PTBP3, NFIX, ZNF703, RSPO3, BCL11A, TPR, TRIM27, GNAI1, VGLL2, STIL, HERPUD1, ELF4, EHF, CHIC2, ELK4, POU2AF1, PKD1L1, AKAP13, SEPTIN8, SPECC1L, FOXO4, SLC22A1, ETV4, ACSL3, SMO, INTS4, CYP39A1, TTL, ARHGEF12, FGFR3, CIITA, RRP15, PCM1, CANT1, ATP8B2, RPN1, ERC1, RSPO2, AXL, PCSK7, GOPC, COX6C, PTPRK, SMARCA5, SQSTM1, WIF1, AGPAT5, TET1, EZH2, COL1A1, MAST2, PPARG, HOXD11, FOSB, SYCP1, KDM5A, ACSL6, LCK, MAP3K3, AFF1, ITK, BRD4, ALDH2, RAP1GDS1, NUTM2B, CSF1R, RHOH, GEMIN2, PDCD1LG2, TRIM33, MLLT3, ROS1, RUNX1, MAF, ESR1, MUC1, NUP107, PKN1, TAL1, CARD11, PLAG1, FCHSD1, FLT1, CTNNB1, AKT3, LTK, CD28, VTI1A, TG, RUNX1T1, SRF, UACA, MYC, ETV6, KMT2A, KAT6A, NDRG1, ZC3H7B, SSX1, PTK7, NIN, RET, RBM14, NFIA, MN1, GAB2, ELN, ERBB2, BRAF, TRPS1, MKRN1, RPS6KB1, NOTCH2, HOXA13, KRAS, CNBP, MAP2K2, EGFR, ARAF, GNAS, HMGA1, ALK, OGA, KIT, FCGR2B, JPT1, TAF3, PAX8, SSBP2, USH1G, RUNX2, SLC34A2, CCNB1IP1, ARHGAP26, ABI1, SYK, TFG, BTG1, AFF3, NF1, TNFRSF11A, WDCP, MBTD1, AKT2, PAX3, NCOA1, NTRK1, QKI, RBMS1, PDGFRA, BRD3, FHDC1, ASIC2, MTCP1, LASP1, NOTCH1, MSI2, FAM131B, ARID1A, PLA2R1, CREB3L1, SLC45A3, YWHAE, PIM1, KNL1, LHFPL6, ITPR2, BRCA1, NCOA3, ATF1, MDM2, HAS2, LCP1, KAT6B, BCL11B, PAX7, MBOAT2, LYL1, SRSF3, PGR, CBFA2T3, EIF4A2, HOXA3, SEPTIN6, KDSR, RANBP17, BCR, BCOR, YAP1, NFIB, CBFB, MLLT10, TFPT, MIA2, AKAP9, FGFR4, CCDC6, EBF1, CREB1, PBX1, SLC26A6, ANK3, IRF2BP2, SH3GL1, DDX6, CHN1, MAFB, TERT, FSTL3, ATG4C, TPM4, PICALM, HOXC11, TP63, NUTM2A, PRKAR2A, CDX1, NFATC2, ACTB, AFDN, NACA, CHRM1, GPBP1L1, SEPTIN9, PML, CNTRL, IL21R, MITF, TAL2, IL6R, MNX1, ETV5, RNF130, PER1, BCL9, SSX2, SET, MRC2, BIRC3, PRDM10, EP300, OMD, ETS1, FGFR2, IKZF1, CCDC170, MAML2, H4C9, TBL1XR1, CD274, TPM3, CRTC1, FOXP1, TMCC1, LRIG3, GREB1, YPEL5, DEK, LPP, RMI2, CIC, TADA2A, CARS1, IRF4, CLCN6, EIF3K, RNF216, NRG1, GOLGA5, HOXA11, CRLF2, RELA, EPC1, RBM15, HSP90AA1, TACC3, THADA, MYH9, MLF1, SVOPL, DUSP22, EPS15, EPOR, FCRL4, NUMA1, NCOA2, KLK2, RALGDS, NUP98, TECTA, CBL, PDE4DIP, SEPTIN5, SDC4, SRGAP3, PIK3CD, TCEA1, ACKR3, PRRX1, HOOK3, RGS22, CUTA, KIAA1549, HOXC13, GRHL2, IL3, BCL10, KIF5B, CDH11, IL2, LYN, LGR5, NTN1, PDE8B, CCND1, MACF1, GLI1, CEP43, CSF1, MRTFA, BRD1, TBCEL, SSH2, MCPH1, CDX2, SETBP1, FNBP1, GABBR2, FBXL18, JAK1, PLXND1, POR, ARNT, GMPS, RAD51B, ZMYM2, MEAF6, MECOM, FEV, OLIG2, TCF3, SS18L1, CHCHD7, BCL6, PAX5, MYB, NKAIN2, USP6, GPHN, MAST1, SS18, DUX4, XPO1, ERBB4, NR4A3, SFPQ, ACBD6, LIFR, TFEB, TOP1, PPFIBP1, CRTC3, ZNF384, IKZF3, CCNY, NFATC1, LMO1, MYD88, SPECC1, SEC31A, ASPSCR1, SNX29, MSN, ELL, FN1, LMO2, DDIT3, AKT1, DAZL, NAB2, ABL2, PRDM16, TP53, KLC1, TFE3, PRKACA, UBE2L3, MET, RANBP2, MALT1, MAML3, NUTM1, YY1, PRCC, FHIT, NFKB2, NOTCH3, NPM1, CCER1, TACC2, RBPMS, PPP1CB, HSP90AB1, NACC2, BCL2, FLT3, PIK3CA, CLTC, PAFAH1B2, EIF3E, PDGFB, MYCL, FOXO1, TACC1, PACS1, AP3B1, DDX5, NUP214, TFRC, NCKIPSD, SP3, HOXA9, MLLT1, FGFR1, TRIP11, ATG5, TMPRSS2, IGH, BCL7A, FIP1L1, CCND2, MYH11, GTF2IRD1, GMDS, HEY1, RAF1, PDGFRB, CHD1, AFF4, JAK3, RARA, TYK2, WT1, JAK2, CD74

Column: 12885_2025_14186_MOESM1_ESM.xlsx-Table_S3-Unnamed_1
Genes (17): KAT6A, CNTRL, MLLT10, FLT1, SPECC1, PIERCE2, TRIP11, NUTM1, KMT2A, MYCL, ETV6, NUTM2B, ARHGAP26, ACKR3, SNX29, AFDN, MLLT1

Column: 12885_2025_14186_MOESM1_ESM.xlsx-Table_S4-Unnamed_1
Genes (260): ELK4, MEAF6, AXL, ACTB, PSIP1, EPCAM, TYK2, ACLY, ZC3HAV1, ZFP36L1, TCF3, EXOC2, HMGA2, CDC6, SETD2, ETV5, GPBP1L1, CDK12, AGPAT5, ARHGAP26, ATG4C, IKZF2, ATP11C, SFPQ, HOXA3, RBM6, RARA, NSD1, NUP98, LTK, PAPPA, FN1, PACS1, SSH2, FHDC1, BCL3, MAST1, CLTC, HSP90AA1, SEC16A, LMO2, TAF15, CNTNAP1, ETV1, RANBP2, CXCL12, CHD1, SDC4, CCT4, BCL9, NRG1, ITK, SPAG17, CTLA4, PRKAR2A, ANKRD28, TERT, JPT1, CSF1, PRKAR1A, AOPEP, TRIM24, GREB1, BCL11B, KDSR, FRYL, MECOM, MRC2, BCL10, TBCEL, MYB, ELF4, GNAS, NFIX, GOLGB1, PLEKHH3, MIA2, PPARG, SNX2, MTCP1, PREP, LTV1, BIRC3, YAP1, SERPINB6, CAMK2D, NBR1, BRCA1, NDRG1, TFG, BRD8, ZBTB16, NXN, IFNB1, SMG6, CDX1, PAX3, NOTCH1, ZEB2, HMGA1, BBS9, IGH, YY1AP1, SS18L1, NUP107, KMT2A, IL6R, IFNA1, CRTC3, PTBP3, MITF, MN1, TG, NF1, IGF2BP3, ZMIZ1, PLXND1, VGLL2, PTPRK, ACBD6, PAG1, PAX8, RCSD1, CRTC1, YWHAE, SLC45A3, PTCH1, PICALM, ABI1, EZH2, DAB2IP, DDX6, ATG5, FBXL18, ADAMTS17, NOTCH2, COQ8B, GABBR2, INPP5D, JAZF1, NFIB, NUP214, MAST2, ARFGEF3, PML, CBFB, WWTR1, RUNX1, DDX5, MALT1, EHF, PLA2R1, GRHL2, TCF12, MRTFA, GAB1, TMPRSS2, DNAJB1, IRF4, MLLT10, HNRNPA2B1, RANBP17, CYP39A1, CDKN2A, IRF8, RLF, INTS4, YPEL5, NABP1, TCF7L2, MSI2, BCR, KIF5B, CIITA, SNX29, FIP1L1, APIP, COL1A1, LCK, FLT3, RREB1, PKIA, COL6A3, HSPA8, SLC44A1, TP63, IL2, EPC2, LMO1, RUNX1T1, VEGFA, EML1, TNFRSF11A, LPP, NFKB2, EML4, SLC34A2, ZFAND3, BRCA2, THADA, EP300, BTBD18, TAL2, MDM2, RGS22, IGL, TOP3A, KAT6A, EIF3E, ERO1A, FOSB, HERPUD1, LGR5, NUTM1, PAX5, STAT5B, ASH1L, SSBP2, ACTN4, MBTD1, CD44, RALGPS1, TOP2A, KLK2, ZFTA, DDX42, CUTA, TP53, TLX1, CREBBP, NOTCH3, RERE, TTC6, TAL1, CANT1, XPO1, MAML2, TRA, CBFA2T3, LYL1, CTNNB1, TMEM106A, CD74, RPS6KB1, NPM1, FOXP1, OLIG2, NAB2, EPC1, PCSK7, GMDS, LASP1, BCL7A, MBOAT2, RPN1, TCL1A, NUMA1, FKBP5, ERG, CRLF2

Column: 12885_2025_14186_MOESM1_ESM.xlsx-Table_S4-Unnamed_3
Genes (337): PHF1, IGH, ZNF521, HOXA9, P2RY8, CPQ, IRF2BP2, TRA, PRRX2, PATZ1, LPP, CCDC28A, KIAA1549L, COX6C, ETV5, PDS5A, NSD3, CD274, RPS6KB1, HOXA11, TMEM131, MAML2, SLC1A2, MYH11, RSPO4, CIP2A, PALM2AKAP2, PSIP1, KIF5B, USH1G, PRKACA, NUP107, SANBR, MAML3, BRD3, NOTCH1, CBFA2T3, SVOPL, NTN1, GLIS3, HOXA13, HOXC13, CUL1, MYCL, MCPH1, KAT6B, DIAPH3, DDX6, MYO1F, LHFPL6, DPT, CLPTM1L, RELCH, NUTM2B, ZNF384, MAP3K3, TRD, DHX8, TLX3, KDM5A, PRKCA, FOXO4, CEACAM16, CD28, VAT1, CDX2, ACKR3, PRKCE, QRSL1, GLIS2, MAPRE1, PNPLA6, UMODL1, HOXD11, DCD, DRC9, PKN1, ABL1, FNBP1, AUTS2, MALT1, ABL2, MACF1, ARNT, NOL4L, NRIP3, BCL11B, COX7A2L, RAD51B, FNDC3A, EBF1, PLPP3, BRD1, SET, ARHGEF12, PDSS2, EPHX3, PML, SORBS2, POR, NOTCH3, HLF, TMPO, PIK3CD, TEC, SND1, SACM1L, FCRL4, CBL, UBE2G2, SLCO1B3, NOP2, MLF1, RBM15, TBL1XR1, GRIP1, PAFAH1B2, TECTA, PPP1CB, EEFSEC, VTI1A, KNL1, EPS15, CSF1, FHIT, PRDM16, FOXR1, SYK, BRCA2, USP42, NRG1, GAB2, TRB, ZNF700, MSH2, IGK, NFIB, RSPO3, RHOA, ARID1A, EPOR, STAT6, EP300, AFDN, PRKCZ, ALDH2, PRDM15, SSX1, SYNJ2, MAST2, BRCA1, SETBP1, YTHDF2, THADA, GEMIN2, NUTM2A, FAM167A, KDSR, IRF4, HOXD13, ETV1, CHN1, INA, SYCP1, MECOM, TMPRSS2, ANKRD28, ROBO2, CIITA, FLNA, CARD11, CITED2, EZHIP, ATG5, FOXO3, NUMBL, ZNF697, ENAH, CSF1R, PRRX1, PDE8B, CHIC2, AP3B1, HIPK1, PBX1, CEP170B, ATP8B2, EDA, KMT2A, ADGRG1, NF1, MACROD1, FERMT2, KAT6A, VMP1, AFF1, MATCAP2, NFIX, UBE4B, RBMS1, TBC1D4, MLLT3, CCNB1IP1, DHX40, GPHN, ERG, RUNX1T1, TNFRSF17, PPARG, SUSD1, TADA2A, CA10, ETS1, NSD1, EIF3K, DACH1, FER, ACACA, ELL, S100A10, MUC1, SNF8, NCOA3, MAP2K2, RMI2, HMGB3, TMEM200A, TFPT, VAV1, TFEB, MRTFB, MAP4, SLC45A3, CTNNB1, RND2, PDCD1LG2, MN1, ELN, NOTCH2, CASP8AP2, RRP15, AP2B1, MAFB, TRPS1, SLC22A1, RARA, ADD3, NUP98, ABI2, NCOA1, LPXN, ASXL2, SETD1B, MLLT6, SH3D19, DDX10, ETV4, RAP1GDS1, IL3, RUNX1, LAMA4, ATR, GATA1, IGL, MYB, MLLT1, INO80D, NCKIPSD, SLC26A6, PICALM, AFF4, IKZF3, ASZ1, PCP4, HMGA2, ZNF687, EIF3E, CLP1, BCL11A, STIL, UACA, HHEX, CLCA2, AFF3, THRA, TBXAS1, TET1, SH3GL1, MLLT11, ARHGAP12, WIF1, TNFRSF11A, ASIC2, NEBL, TMCC1, NFIA, MKRN1, GMPS, MAF, MX2, RALGDS, LNP1, TOP1, DEK, FOXP1, MLLT10, PKD1L1, VEGFA, REC114, INPP5D, FBXO38, HOXC11, HOXA3, CREB3L2, RBM14, FCGR2B, FRY, GAS7, NR4A3, RPL22, CRLF2, RNF216, ACSS3, SUZ12, PRRC1, SOX5, RSPO2, BCL10, NSD2, NFYC, GOLGB1, ITGA8, ASXL1, CAMTA1, ARFIP1, MYO18B, POM121
